Paper: PMC11323592 (part 3 of 4)
Gene lists read by software from the paper's tables and supplementary files (Rummagene). Names were converted to human gene symbols, whatever the organism studied; row order is not kept.

Column: 13041_2024_1128_MOESM7_ESM.xlsx-LRRK2_OPC_UP-Genes
Genes (22): NKAIN2, TNRC6A, PTPRE, PTGDS, RNF144A, DOCK5, MAPT, PITPNC1, MICAL3, CPNE5, DPYD, TRPM3, UPF3A, HIP1R, MYO9B, ZHX2, CACNA1A, NRXN3, FRMD4A, ERBB3, HSP90AA1, ITGA8

Column: 13041_2024_1128_MOESM9_ESM.xlsx-Kamath_ODC_subtypes_DEGs-gene
Genes (1286): ENOX2, GATAD1, KDM5D, SPINT2, CFTR, AHCTF1, RPL32, GANC, DCAF5, PLEKHG3, AVEN, TIAL1, ATXN7L1, MT2A, KLF13, IRAK2, PTP4A2, WWP1, UVRAG, RNF217, UBQLN1, PAQR3, HNRNPA2B1, DNAJC1, CTNNA3, MSRA, FGFR2, TRMT10B, ARHGAP5, KLHL24, H2AC6, P2RX7, TCP1, TSPYL4, HMGN3, DACH1, FBXO32, METRN, VTI1A, SORT1, RORA, RHOA, RPL37, HSPH1, ZNF274, LGR4, NFE2L1, TMTC4, INPP5F, ATP8A1, ELAVL3, RASAL2, HSD17B3, ZNF248, DLG2, MOBP, LDLRAD4, GABARAPL2, TERF2IP, PLA2G4C, GRIA3, ABCA6, ARHGAP35, SEPTIN4, ZNF83, HIBCH, KNOP1, NCKAP5, SLC7A5, LIPA, PAPOLA, CST3, CDH19, SYNM, ADAMTS4, PIGC, ABCC5, DAB1, PSRC1, JMJD6, CBS, TRAPPC9, PUM2, OR7A5, NAV2, MOB2, PMVK, SLC7A14, RSBN1L, DEK, SPATA22, ANKRD12, HSPA1B, FUT8, ABCG1, PACS1, GOLM2, MAL, PNISR, DDX5, CREBBP, KIF1A, ARL17B, PRKN, SLC3A2, TMEM273, SF3B1, INPP4B, CREBRF, TMCC2, MTUS1, ADSS2, GALNT6, MAP1A, GAPDH, RAPH1, OSTF1, PPP1R21, SCRG1, SPRED2, EGLN3, MYO6, SHROOM1, CADM1, CAMK2D, SLC13A3, KIT, PLEKHH1, RAB4B, ZEB2, PIGL, LRRC7, TUBB4A, RPS15, PICALM, ZFHX4, ATP5F1D, ABCA9, ZSCAN31, KDM4C, KCNQ3, UTY, SPARCL1, PCBP1, SYNJ2, FAM13C, POR, MFGE8, TRA2A, CPD, GRB10, TALDO1, RABGAP1L, DTNB, PCBD1, HNRNPA3, KCNIP3, EVI5L, PMP22, PAK2, POLR2F, SUMF2, FANCC, RPL24, OSGIN1, NFAT5, ZNF281, CHDH, KIRREL3, PRPF40A, MAN1C1, ZC3H11A, DLG1, ZKSCAN1, FUT9, FRY, NFASC, STXBP5, RGCC, CREBZF, VGLL4, ACTB, RPS23, KIF6, DNM3, DPYD, RELN, ARHGAP32, IL1RAPL1, SMAD1, RNF170, MYH14, PDE5A, THRB, MACROD2, SPCS2, ESRRG, SNAPC3, HS3ST5, MBNL1, GRM7, UPK3B, GSN, RPS19, AGPAT4, SF1, NUDC, PNPLA7, TENM3, FAM135B, PLCL2, PIP4K2A, SH3GLB2, BANF1, NECAB1, KANSL1L, CDC42BPA, HSPB1, NBPF1, ERGIC1, FGFR1, DPF3, GPD1, SLF2, TOB2, SCAF11, SLC7A11, PLP1, RYR2, MAG, NEFM, ITGA2, CHRM5, WWOX, PDE1A, RUFY3, SKI, ROGDI, TF, APCDD1, NIPBL, SETD5, MRPL18, SUGT1, IL17RB, IFT172, MT-CO2, LARP6, NDUFAF6, PLPP4, ANKS1B, FTH1, CSPP1, CDK19, NUPR1, GRIA4, RUNX1, FRMD4B, ARHGAP23, CPM, PDE4B, FGF1, APC2, RAB3IP, TRAF2, WSB1, SAMD4A, SVEP1, GTF3C3, MATR3, PSMD8, USP47, COL4A5, PRKCB, MT-CYB, PEX5L, RAB40B, DCC, RBAK-RBAKDN, SFPQ, PGK1, MPDZ, MBP, NALF1, ACSBG1, TANC1, RPL39, MRAS, MYO15B, HECW2, CYP39A1, TTLL5, MAP1B, STARD9, PTPDC1, BCL6, MOG, MCAM, C1orf122, KMT2E, MT-CO1, CPEB4, PGRMC1, IVNS1ABP, PSAT1, FEZ2, PCBP3, TNKS, MEIS2, ANAPC16, TPT1, TBC1D15, BAALC, EPN2, NUFIP2, DDX17, CHORDC1, ATP11A, NKX6-2, PADI2, DAAM2, MID1IP1, MYCBP2, WAC, MT-ND3, ZNF160, MCMDC2, SLC5A11, PDE4DIP, UNC79, KDM5A, ITPK1, CDK12, HSPD1, COX4I1, FNBP1, HSPA6, MMAB, ANKRD17, GREB1L, EXOC6B, XPO1, SH3GL3, LHFPL3, PLD5, LRRC4C, RHOB, ZNF516, CCDC62, NAA16, VWA1, STARD13, SLC35F3, ATAD3C, TBC1D8, RPS6, MAML2, TMEM235, EFR3B, DSTN, CCT4, LDLRAD3, RBP1, NAP1L4, PHF3, GAS7, TPRN, FGF12, GPBP1, KCNIP4, HNRNPH1, DYNLRB1, USH1C, B2M, LRRC4B, HMGB1, MT3, CPOX, CRK, SLC38A1, KIAA0586, RAD51B, MAPK10, LTV1, COXFA4, SRSF3, TCF25, EDA, ZDHHC20, GLRA2, ANK2, PSME4, SMC5, SMOC1, MAGEC3, NKRF, BPTF, RASAL1, COX19, PTOV1, CEP290, RPL13, PPP1CB, ST18, SESN3, HDAC4, GRIN2A, PPID, CPS1, ACSL3, TMCC3, PTK2, RRBP1, ANKS1A, NME9, DOCK5, FA2H, PPP6R3, KLHL21, GALNT2, TKT, AHSA1, TUBB2B, TMEM232, ARGLU1, SDK1, TRPM3, HNRNPF, PWWP2A, RFTN2, ATRNL1, MVB12B, AK3, ATRX, LRP2, UBB, TMEM140, CBR1, NMT1, SLC25A53, GLIPR2, ZDHHC9, KHDRBS2, TSC22D4, IBTK, ITPRID2, UTP23, SFMBT2, METTL21A, CCP110, NEK3, FAM151B, DENND2A, NKAIN1, ANKRD11, WDSUB1, BRD4, RETREG1, SEMA4D, TSHZ1, LDB3, ATG4B, PLXDC2, TARS3, OPA1, AKAP9, SPHK2, APTX, B4GALT5, RASSF4, ANO4, ZNF483, ACTG1, RPS28, JADE2, TCEAL9, DMD, ME1, DRC8, FN3K, ADGRB3, CCDC122, EEPD1, USP9Y, CRB1, GPR158, GXYLT2, NSA2, GIPC1, SLC25A32, CNTN1, CNDP1, S100A1, COBL, BNIP3L, SEPTIN7, AARS1, ARMH4, LTBP1, ZBTB11, CPEB2, CCT3, APBB1, FAM178B, HERPUD1, RHOU, SEC62, ADCY5, PICK1, MAPT, PRKG1, HSPE1-MOB4, SLC25A3, CLASRP, SREBF1, KCNMB4, IFIT3, KCNJ6, MT-ND4L, SOD1, LRP1B, PRKCA, TTLL11, GABPA, CADM2, TUBA1B, MAN2A2, ZNF565, NDUFV1, PTPRJ, NOP58, TECR, RPS29, NRIP1, MAGI1, RGS7, SKIC8, CCSER1, RANBP3, UFL1, PACC1, PLOD3, LRRC58, KIZ, EIF5, PEA15, AUTS2, LRRTM3, RHBDL2, USP34, PHLPP1, IL6ST, MAP2, TBC1D12, NACC2, LRRN1, GKAP1, TAFA5, LIMA1, IGF1R, SHMT1, GYS1, RNF169, RALGDS, RRAGD, CD46, UBR1, CDKN1C, CDK13, BCL2, SUPT20H, SLC6A1, GAL3ST1, PSEN1, SEMA3B, ARHGEF10, ATP5IF1, HPRT1, CWF19L2, RBFOX1, DYNC1I2, CARS1, LTAP1, NCAM1, GRID2, CUEDC1, ZC3H13, GRID1, BACE2, DOCK2, PNPLA8, PGP, ANKUB1, MT-ATP6, ATF7IP, LRMDA, PHACTR3, MACF1, SNAP23, VRK2, PPP1R14A, SGCZ, ARHGEF2, GPR137, ADORA1, ACTN2, ANLN, KCNAB1, APLP2, HAPLN2, ENSA, ACYP2, HSPA1A, HSP90AA1, MARCHF2, PDE10A, N4BP2L2, MOB3B, FAM171A1, KIAA1755, NLGN4Y, C1QB, TTLL7, PEBP1, SEZ6L, C17orf67, RPS4X, NAV3, ZNF652, ME2, FUBP1, SUMO2, RSRC2, MEF2A, CD9, BBS9, RPL8, PLEKHA7, SORBS1, LRP4, DPP10, EGFR, DNAJB1, DDX3Y, RPS25, ARNT2, DNAJB2, PPP1R15A, ST13, PAQR8, STK40, SSH2, SLC38A2, RPS21, TAOK3, SLC44A1, INPP5A, CDKL1, CA2, ADSL, TPD52L1, SEMA5A, SCD5, ETV5, TMEM132B, CERCAM, SOX2, ZNF706, GPR135, MFAP3L, HTATIP2, CORO2B, RNF144A, MIPEP, CAMSAP2, PRMT2, JDP2, FKBP4, RAI1, DPP6, NHLRC3, SLC4A8, ZNF365, RPS16, ARHGAP12, SRP14, PDE8A, SNCA, CXCR4, HBP1, PDXK, XXYLT1, SMURF1, SLC24A2, TIMM44, BOD1L1, MSI2, CHKA, RPL18A, EIF2S2, SMARCA2, SUMF1, MAP6D1, MT-ND2, BAIAP2L2, EIF4A2, JAZF1, STAT3, PPM1E, IWS1, TRA2B, USPL1, GRHPR, NENF, SORCS2, SCG5, HPCAL1, UBR2, HSPA4L, STIP1, ITSN2, DOCK10, CLK1, MEGF10, ZNF536, PRR18, PLEKHH2, KIF13B, PCBP4, PFKFB3, IDI1, SPCS1, TNFSF13B, CPB2, BMPR1A, YEATS2, CLASP2, ZFC3H1, CREB5, ADD3, GLDN, USP32, SBNO1, MTERF1, GTPBP6, ADD1, INSIG1, CDK2AP2, UBE2D3, MYO1E, SLC25A18, GPRC5B, SLC11A2, DNAJA1, OLIG1, CALN1, ZMYND8, SS18L2, CEBPZ, EFCAB7, FDPS, ZRANB3, LRRC1, SOS1, HSPA8, ZFAND5, NDRG2, KLHL1, TBCD, PTN, PKNOX1, NFIB, COL19A1, MTSS1, APOLD1, MORF4L2, ERBB3, SIK3, SREBF2, MYL6, ARFGEF3, DENND5A, ASAP1, DYRK1A, HSP90AB1, TASOR, NRF1, SPEN, ZNF106, AGMO, CCT5, BANP, CRBN, PIEZO2, KIF5B, LANCL1, MATN2, DST, S100PBP, ASAP2, BEST1, ARHGAP1, NPTX2, PSD3, MTHFD1L, TMT1A, CDH13, GRAMD2B, PAQR6, MIPOL1, TTC7A, RASGRF2, SYT1, PPP1R16B, ELL2, CACYBP, ZCCHC2, MTMR7, RSL24D1, SGK2, CARNS1, HERC4, YY1, LRBA, PLOD1, RAPGEF1, ZFYVE16, SLC22A15, SLC6A15, LIMD1, RHOBTB3, SQSTM1, AOAH, MT-ND4, TRIM13, ARID5B, C9orf153, TSPAN15, HAGHL, MGA, RAD21, CAPZB, RNASE1, OR2L13, USP48, YWHAG, DNAJB6, GCNA, OXR1, ATP2C1, YARS1, TAF7, PTGDS, FEZ1, STXBP6, LHFPL2, COX6C, MPHOSPH8, H3-3B, SGIP1, COL9A3, HIVEP2, MAP2K4, HP1BP3, FAM227B, NAA50, ACER2, SLC48A1, ZER1, PTPRM, FTCDNL1, SPATS2L, MRPS6, BOK, BAG3, STOX2, LMF1, TMEM144, ATG10, ITPKB, SVIP, DDHD2, TNRC6B, TRPM7, SIPA1L1, LSAMP, FMN1, PDS5A, PDS5B, UBE2B, ATP1A2, FAM120B, HMOX2, RNH1, ENDOD1, NLGN3, FBXO11, KLRD1, PHGDH, ZNF708, RANGAP1, GRIK2, ERC2, MKNK2, TRIM26, FOS, ADAM17, PDE4D, MARK1, TRIO, SLC25A13, DYNC1I1, UBC, OAZ1, MT-CO3, ANKRD37, NRXN1, LRRTM4, EIF1, GGA2, WWTR1, ANKAR, ARHGEF7, RPL37A, TMEM163, FAM133B, TESK2, SETBP1, KLF15, GFAP, RIMS1, PLEKHG1, KALRN, PARD3B, CFAP161, ZBTB7A, CYRIB, TMEM63A, GNPTAB, RBPJ, NLGN4X, PRMT3, TTR, FSTL5, SLC39A11, PTPRZ1, PDZD2, ITGB1BP1, ROBO2, DYNLL1, FIS1, ANKH, MYH11, DIP2B, LUC7L3, TARS1, AATF, NDRG1, CRYAB, AMPD3, IARS1, CEP170, AZGP1, HSPE1, EPHX1, QTMAN, KCNK10, NEFL, NFE2L2, UNC5C, ROR1, CLDN15, ZBTB38, DTD1, ANK3, CACNA1D, RBM39, CTNND2, CCDC59, HGSNAT, LCOR, IDH2, PHLDB1, ARHGEF9, KLHL32, PPP2R2B, ENOSF1, CNP, CLU, ATF4, PROX1, BLTP1, S100B, OGA, ADAM10, PTPRS, VPS13C, ANXA5, CTTNBP2, SNX6, TXNRD1, CALM1, CERS6, ST3GAL6, ITGB8, H2BC5, MBOAT2, TPR, RNF220, ZC3H6, LPP, ENPP2, CDK6, NKAIN2, KTN1, CHD2, MCU, MT-ND1, ERBIN, FADS1, TECPR2, CRYL1, SNX3, RASGRF1, MTCH1, CLIP2, ZNF397, MAST3, DNAJB4, VPS28, HEPN1, PPM1K, BORCS5, ADAMTS18, SMG9, MT-ND5, UBE4A, CAMK2N1, RANBP2, SAFB2, SLC8A1, PLLP, CDH6, SRRM2, CLDN11, KMT2A, SECISBP2L, SCD, ADARB2, CLVS1, HCN2, NUP210L, FOXP1, SNX29, TTYH1, CCT6A, MSMO1, CCDC30, CCM2, BMI1, ZFAND2A, RPS27, PTPRD, HSP90B1, CKB, AKAP6, DEAF1, NAALADL2, RALY, PCCB, HIP1, FBN1, ZHX2, DPH6, PRRC2C, ALDH3A2, PRUNE2, LUZP2, DAPK2, ZBTB1, CDKL5, CDK18, NOS1AP, SLC1A2, B3GAT1, TMSB4X, CHADL, BRD2, CIRBP, MRPS5, SEC11C, SCMH1, EFHD1, RSRP1, ITFG1, ASTN2, TRPC5, PPFIA2, CMTM5, PDE1C, PRP4K, PIR, MAT2A, NUDT9, NOP56, OPALIN, SF3B2, ABCA8, MIB1, CHRNA5, SLC7A1, KIF19, AK5, FXR1, EIF4G2, IGSF8, ECE1, PRKX, KCNIP1, APOE, FTL, GJB1, UBL3, ASNS, SEMA6A, TMSB10, CFAP61, FERMT3, HNRNPU, CADPS, HLA-A, BABAM2, SPDYE2, WHRN, SGCD, ZNF608, CENPP, RAB39A, YTHDC1, ZNF24, NDUFS7, SYNDIG1, SERF2, SNX25, ARHGAP22, STMN4, P4HA2, STRN, CYB5R4, PIK3C2B, ZHX3, SEMA4B, ELAVL1, FAIM2, SRCIN1, RPS24, PPP2CB, PRKD1, COL9A2, CHD1, HSPA4, DNAH17, PALM2AKAP2, JMY, IRS2, SELENOP, RALGAPA2, CLTCL1, CCDC117, PKP4, PABPC1, TMEM98, LAMA2, KIAA1328, SASH1, EMSY, DNAJA4, SRPRB, PREX2, ITGB3BP, KCNH8, TARBP1, SERPINH1, RPL10, BCLAF1, TJP1, LPGAT1, PBX1, KIAA0232, CDH20, FRMD4A, ATP1B3, TMEFF2, CD74, ARHGAP17, AGAP3, MARCKSL1, SON, PI4K2B, PCSK1N, XRN1, CSRP1, PMP2, MITD1, MYO1D, CCDC88A, CES4A, UPF2, PIM3, HTRA1, RAPGEF5, CAB39L, ANKRD36C, EEF1D, SQLE, TTC19, HMGCS1, MAP3K11, CD81, PHF14, BAZ2B, CNPY2, QDPR, GALNTL6, NUCLEOLIN, KCNK1, FLCN, TLE4, PRNP, NMNAT2, ABHD3, OGT, TMEM125, RPL38, ASPA, SH3KBP1, FKBP5, SH3BGR, MKLN1, FMO5, PTPN13, RPS18, PLIN3, ERRFI1, DPP7, AFMID, LARP7, MXD1, PTGES3, P4HA1, UBE2I, MLH1, COPA, TUBA1A, ITM2B, RELA, GIPC2, RUVBL2, EDIL3, USP36, RECK, RPL36, PCM1, ATP6V0E2, EVA1C, PGAP1, FHIT, ELOVL5, TP53TG5, TENT4B, APOD, LPAR1, HSPA9, TNPO1, ELOVL1, OGFRL1, CNOT2, TRIM2, GOLGA3, RB1CC1, TFDP2, JAKMIP3, HID1, ZNF609, ATP6V0D2, NRXN3

Column: 13041_2024_1128_MOESM9_ESM.xlsx-Kamath_OPC_subtypes_DEGs-gene
Genes (970): PLOD3, CCT4, TUBA1B, CEBPD, VAV3, PPM1B, SYN3, CACYBP, ZNF83, NEFL, CLTB, ARAP2, TM7SF2, METRN, DLL3, SRPX, AGPAT4, ADGRG7, DPH6, TRMT9B, AHSA1, PARD3B, SMAD1, TNR, KAT2A, DCAKD, GPRC5B, KIRREL3, HSP90AB1, TUBB2A, AHI1, MBOAT2, TNK2, ATPSCKMT, ELF2, MT-ATP6, LRP1, YWHAH, NECAB1, ATP6V0E2, ASAP1, TUBB, EXOC7, XKR4, APOLD1, NDRG1, GALNT13, ABHD18, VWC2, SNX31, DNAJB4, MCTP1, FUBP1, ADARB2, HSPB1, ATP6V1E1, AKNA, ST6GAL1, GRIK4, MTUS2, FIGN, SLC24A3, STK32B, PRKX, ATP1B1, N4BP2L2, SLC5A9, YTHDC2, CRISPLD2, PRKCB, CUEDC1, ABCC5, MAP2K4, LIMD1, KIF5A, FAM13A, ST3GAL6, WSB1, EBF1, CADPS, VPS28, C11orf96, SLC38A2, NEFM, CALCRL, IARS1, DDX17, OXTR, HNRNPU, MAP9, TPST1, UBR1, MRPL18, TMEM121, PPP2R2C, LEPR, ACTR3C, NIPSNAP2, CERS6, GABRG2, PDE10A, ARHGEF10, PGAP1, WWTR1, CADM2, DOCK10, ICA1, GPC6, LRRK2, PPM1L, MPPED2, OTUD7A, OPA1, ERC2, CDH20, KDM5D, SPON1, VPS13C, ANKRD30BL, MRPS6, GPR17, DCLK1, ROBO2, HIP1R, TLE1, PPM1K, MYO5B, RYR2, COX5A, SELENOM, MAP3K5, GRIN2B, HINT1, NUCLEOLIN, TRIO, ANKAR, STK32A, MBOAT7, CHPT1, CPLX1, CEND1, VSNL1, HSPA6, MATN2, GAP43, ANKRD37, JUN, COL25A1, SCOC, BAG3, ZHX2, GPHRB, FXR1, TAFA1, DLG2, BRINP2, COXFA4, CRYL1, PLPP4, CELF4, PTCHD4, CALY, KLHL25, NLRP1, KIAA1958, CHST11, RPS21, EPHA4, SRP14, PTPRN2, KLHL29, OSBPL3, HLA-A, CFTR, P4HA2, PTPRZ1, BDH1, ACTB, NAV1, TPT1, COL19A1, MATR3, SLC7A5, PDE8B, PRMT3, SP110, SPP1, USP47, CCT5, AFF3, SEZ6L2, CLSTN2, B3GAT2, CACNG4, GOT1, GALNT17, CIT, CCDC146, BEX2, UBB, CYP39A1, FRY, STAT6, H2AC6, GRID1, TMEM123, PDE4DIP, BANP, C9orf153, ERBB4, ZNF609, ISG15, GFAP, RFX3, CCT3, HLA-B, CAMK2N1, IL6ST, ASAH1, TMX4, GCNA, MAF, ZBTB20, LDLRAD4, SYT4, RHOB, PPFIA2, ATP5IF1, PTMA, MT-ND5, TMEM163, CALM1, EPHB1, NLGN4Y, HSPA4L, CACNA1A, NDST3, MT3, YWHAB, EFCAB7, ADCY2, INA, MROH9, SCG5, PCSK1N, MYO16, PLCXD3, PDE5A, SUPT20H, ADGRB3, EPB41L3, MT-CO1, RALGPS1, MAPT, SLC2A9, NOS1, H4C3, SLC35D4, DDX3Y, DYNC1I1, KALRN, KTN1, ATRNL1, C17orf67, CLK1, DYNLT3, PLLP, ARID5B, SGCD, JAK1, PPA1, NKAIN3, WHRN, SNX29, CAMK2N2, SERINC5, PARD3, EXT1, ACTG1, MLH1, GALNT10, RPS25, SH3BGR, MIB1, NCALD, SCG2, SPDYE2, CSPG5, APOL4, ADGRL3, HSP90AA1, COL9A2, DNAJA4, SLC25A5, GGT7, OPCML, BCL2, CXXC4, SNTG1, CDC42BPA, PNPLA8, PYGL, EGFR, BEX4, RHOC, SCG3, CREB3L1, RPL37A, EIF5, ZDHHC21, TANC1, PTPRO, GPHRA, KCNMA1, BAALC, VDAC3, TCTN1, SAMD12, CHCHD2, PPP1R13B, LY6H, RAP1GAP, RAB26, TUBB4B, OLIG1, RYBP, GABRA1, PTPRD, ASIC2, HTR7, PLXDC2, STAC, CCND1, BEX3, DOK6, SULF2, PPP6R3, CNTN1, CD82, OSBPL1A, RAB6A, CNOT2, PMP2, STMN4, GPR137C, SMC5, C2orf72, MIPOL1, HIBCH, HS3ST1, APTX, PEG3, NSG2, PIK3CA, LIFR, JUND, FBN3, TCF4, OR2L13, TENT5A, JAM3, SAPCD2, RTF1, SPDYE3, PPID, GOLIM4, PPP1R16B, ELAVL2, AGBL4, EPN2, FSTL4, RNF220, CDC37, RFTN2, SNCB, CCDC59, ANKRD29, MT2A, NLGN3, SAMHD1, KIF26B, CHSY3, CCDC50, BCKDHB, USPL1, ANKUB1, HLA-C, ZBTB7C, TTYH1, METTL21A, SALL3, RCAN2, ABCC4, CST3, HERC6, ILF2, HMGB1, NDUFV1, P2RY14, ADAMTS17, HNRNPA2B1, FRAS1, DNM1, PDXDC1, RABGAP1L, PITPNC1, FEZ1, KCTD3, PAPOLA, EYA1, UBE2B, LRP2BP, MAGI1, SYBU, DPY19L2, DTWD2, KATNAL2, MT-ND3, COL20A1, YTHDC1, GIPC2, DTNB, ABHD14A, RAB3IP, BNIP3L, TIMP3, NRP2, KCNT2, SLC4A4, ZFHX3, ARMH4, PCM1, UNC13C, NRSN1, CUX1, EWSR1, GRAMD1C, PCDH9, MEIS2, PROX1, DTD1, EPHA7, RAB3A, NRG1, OMG, ARHGAP5, ENO2, HSPA9, DNM3, HS6ST3, ABHD12, CACNA1C, RBFOX3, HNRNPH1, PRKN, PLAT, ATP1A3, ABHD3, ANKRD20A1, SAMTOR, SORCS1, BCAS1, ADCY1, NDRG2, ADGRL2, CBFB, GABBR2, DPP6, ZNF24, ADARB1, CRYAB, WDR11, REEP1, ZNF365, THY1, TTC28, AFAP1L2, TCEAL2, CHORDC1, MGAT5, ENOSF1, KIFC3, ASTN2, MTSS1, SCN9A, HMGN1, ST13, BASP1, RANGAP1, ATP5MC1, ST6GALNAC6, ATP5F1A, EML4, UPF3A, PNMA8B, EML6, FTH1, CLIC4, TMEM130, GINS3, PTPRT, XYLT1, PCGF5, PAK3, CABP1, LINGO2, CREB5, PDS5A, C1QL1, COL9A3, DENND4A, SEMA3D, KMT2C, PLXNA4, REEP5, CD9, ANGPTL1, TSHZ2, TRAPPC9, ACAN, PVALB, KAZN, IFI6, PPIB, SOS1, CAMK2A, ARC, NPNT, STAT3, SH3GL2, LDLRAD3, TCEAL6, DIP2C, SLC25A4, DSTN, DNAJA1, HSPE1-MOB4, CDH4, EGR1, ME2, PHF14, CDH19, PLD3, RNF144A, EID1, P4HA1, MARCHF1, CHD2, NLGN1, MAP4K5, TAB2, GABARAPL2, PLD5, PJA2, SYT11, B2M, SPCS1, KCNQ2, MT-CO2, AGAP1, FSTL5, CNIH3, NPDC1, ADIPOR2, CRYZ, BCAN, IMMT, CCDC88A, FMN1, PRRX1, GABRB2, PTPRR, CARS1, YARS1, CHCHD10, H3-3B, EPS8, SPOCK1, DENND2A, FKBP5, PAXBP1, SETD5, ETV5, UNC79, MT-CYB, ZFPM2, RPGR, DNAJB1, GKAP1, HIVEP3, PEBP1, MACROD2, HP1BP3, CAMK2D, NUPR1, STIP1, HDAC4, SAMD4A, ENOX1, GPR158, SESN3, CNTN5, BEX1, HSPH1, ZKSCAN1, NUDC, MYO5A, STMN2, HELB, CLASP1, SLC25A3, MT-ND1, DPY19L1, VAMP2, DBI, RAB3C, NEU4, NOP58, ZNF821, SLC7A11, DCDC1, PHACTR3, IL17RB, PTOV1, TPI1, ADAM32, SGCZ, ETNK1, PRDX2, KLRD1, PTN, S100B, DST, HSPA4, TCEAL7, RXRA, TUBB2B, GSN, MFAP3L, PDS5B, SMYD3, SYTL4, KSR2, PIP4K2A, ZCCHC24, ARHGAP21, SLC4A8, RAP1GAP2, OLFM3, XPO1, KANSL1L, PPP2R2B, CNTNAP2, NCOA1, NDUFAF6, CACNB2, TMEM178B, MARCHF11, NAA16, CAP2, IKZF2, INSYN2A, PCED1B, SLIT2, USP9Y, NTRK2, SNCG, LETMD1, MTHFD2L, RGS6, TERF2IP, MMD2, HSPE1, FAT3, KIF13A, NKAIN4, CLDN12, EEIG1, PLP1, GNAI2, CDH10, HS3ST5, SLC24A2, GPBP1, KHDRBS2, CLTA, RAB39A, CHGB, LRRC4C, ZFAND2A, TSHZ1, TRA2A, NTM, QDPR, SLC1A3, DEPTOR, ANKS1B, GLUL, CERCAM, ABI1, UBR2, SV2A, PHF21A, LEMD3, GNG7, RGP1, PRKD1, DYNC1H1, GOLGA8B, SRRM3, ATP6V1D, BICD1, SGIP1, NCAM2, TENM2, MERTK, MYO7A, ENDOD1, SNRPN, ATCAY, GNAS, SYT1, ATP2C1, ANKRD10, SCD5, RSRP1, LMO3, RAB4B, HERC4, ZNF516, MAL2, NKAIN2, PTPN13, RAD18, CSMD2, FHOD3, AHCTF1, TGFA, SLC35F5, PLEKHG4B, MOB4, PDK4, ZNF638, NFATC3, SEC62, DGKB, TASOR, RGS7, ANAPC16, HGSNAT, GBE1, GABRA2, AMZ1, FCGR2B, CALB2, MOG, SNX3, TCEAL3, CALM3, MYRFL, SUGT1, LRRN1, RIMS1, SPART, ZSWIM6, MT-CO3, KDM5A, MMP16, SPATA6, OGT, WFDC1, SLC35F4, MKLN1, TRIM26, HUNK, NECTIN3, TAFA2, FBXO2, CALM2, TENT4B, ASIC4, CTSO, BBX, NUP210L, NCOR2, SLC9A9, CKB, NDRG4, UTRN, PDIA3, NAP1L5, MT-ND4, JDP2, HSPD1, UNC5C, NT5C2, ZCCHC2, TUT4, AP1S2, STMN3, KCNJ6, SLC25A12, ABHD2, MYT1, SUMF1, TMEM132B, NDFIP1, UBE2D3, CD96, BCL6, CCDC81, UCHL1, SMARCA2, CWF19L2, NSG1, ATP5MC3, ATP8A2, LNX1, ATOSA, DNAJB2, CTNNA3, ATP5F1D, EYA2, MORF4L1, DNAH14, SEMA3E, GPR155, PTGES3, CUX2, OLIG2, CSPG4, IFI16, SYP, TCP1, CHGA, PRKG2, SRRM4, CNTN3, GAPDH, BCL2L14, CIRBP, MGST3, MRPS25, HCN1, ITM2B, ISCU, ZBTB1, RPS4Y1, GIPC1, PHYHIPL, PRICKLE1, COX4I1, MXI1, BACE2, SQSTM1, DNAJB6, TNFSF13B, GABARAPL1, HTR2A, IGSF21, LRPAP1, RASAL2, ZNF280D, DRC4, MPDZ, LANCL1, FKBP4, PREPL, PNISR, CDKL1, BRINP3, BAG2, ELOVL5, RALGDS, PKM, SLC8A1, KCNIP1, PGRMC1, VEGFB, PCDHGC3, MDH1, LRFN2, KIAA1217, PLPPR5, TSPAN5, SELENOP, KCND2, UTP23, TRIM69, RIMBP2, FILIP1L, STOX2, HSPA1A, E2F3, SERPINH1, EFNA5, ADAMTS6, NFE2L2, EPHA6, PAK1, DDX24, NFAT5, ITM2C, ITGA8, FRMD4B, RHOBTB3, BLM, GTF3C3, NUDT9, RBFOX1, KCNIP4, RAPGEF5, AMER2, CACNA1B, PDE4D, AZGP1, OGA, RYR3, KIZ, LIMCH1, SLC35F1, MBNL2, NUFIP2, MAP2, MBNL1, LRRC7, ITGB3BP, TIAM1, RPS29, GPR37L1, VCAN, GALNTL6, OSGEP, OXR1, PMEPA1, NR6A1, USP34, TTC7B, BAZ2B, SPG7, NDUFB9, SNAP23, SHANK2, CLU, UTY, ERBIN, PLOD1, UGDH, GDPD1, SORBS1, IWS1, SNAP25, UBE2E2, GATAD1, PI4K2B, LIMA1, BRINP1, MPHOSPH8, AUTS2, GAB1, ALDOA, SNX22, CABLES1, GPX4, MKNK2, NAA50, CSMD3, HSPA1B, LUZP1, HIF3A

Column: 13041_2024_1128_MOESM9_ESM.xlsx-Feleke_DEGs-hgnc_symbol
Genes (785): ITM2B, PPIB, ZNF804A, CARNS1, PDE2A, PTPA, NMNAT2, OCIAD1, NRSN1, BIN1, TMEM100, CSRP1, LHPP, LRRC3B, GPRC5B, RHOG, GPR22, AMPD1, LRPAP1, HHIP, FNIP2, LIPA, KCTD1, FBXL16, SYP, SEZ6L2, NDRG4, PAN3, RASD1, ARPP19, RFTN2, DNM3, TCIM, HSPA1A, UBA52, DSCAML1, RPS18, TCF12, KIF13A, ARF5, LPGAT1, PLEKHH1, NSG2, ATP6V1H, RGS7BP, SOX15, NSUN2, HCN1, ELAVL4, GRIN2B, RNF11, PRICKLE2, ADD2, ATP5PF, NLGN4X, ATP2C2, KCNMB4, TSBP1, SLC44A1, FGF12, PREX2, EDIL3, DDX21, ZNF565, PDE5A, NSF, DDX24, TMTC2, GPM6A, NRBP2, VPS35L, FLRT2, CRELD2, TUBB4B, DNM1, IQSEC3, BIRC6, ELL2, GOLGA7, RPL6, THOC7, SLC9B1, GALNT13, NRCAM, LMO4, TPT1, LDB2, ESD, SLC8B1, TPM1, CACNG2, GATM, ITM2C, OSBPL6, ENPP4, CDR2L, CSAD, FABP7, AUTS2, PAK5, OMG, PLEKHA7, TRIM2, AHI1, RPL24, FANCL, NCALD, GPRASP1, TNRC6B, PARM1, DDAH1, SPCS1, TCEAL4, GABBR2, FNBP1, IDS, ARL4A, CXCL14, PRXL2A, SAMD12, SULT4A1, ERGIC2, RPL31, DKK3, MRPS34, GFOD1, HEPACAM, ELOVL4, ANO5, MTUS2, PHLDB1, TAOK3, PTPRK, SEZ6L, CTNNA3, LDB3, FKBP4, SLC30A3, SEMA6A, NDUFA8, TULP4, PIGN, USP54, GLTP, SYT7, NCBP1, LSM10, WIPF1, VDAC3, EID1, DHRS7, BOLA3, GRM3, MAG, SYT13, NETO2, TTC23, MRPL57, STX1A, WDR20, ASTN2, AK5, SYNGR3, EPDR1, CHGB, FAM222A, SYBU, BTBD3, OLFM3, PTK2, RPL10, FOLH1, IPO13, GDA, NALF1, GREB1L, SET, LGALS3BP, RTKN, TMEM167A, CAPNS1, SEPTIN7, SPATA6, SYT1, RBP4, CHRM3, CDK17, ZNF260, RPL11, SLITRK4, RPL19, PRSS48, COX7B, FAM13C, CLU, HOOK1, TRPC5OS, TMTC4, CBX1, MED31, HLF, PHLPP1, MACROD2, TTC9B, LRRC40, RPL13A, MAPK10, ELAVL2, ZNF365, BCL2L14, PON2, CPE, NRGN, RNF220, MGST3, UQCRB, EFTUD2, RAPGEF5, KIAA0513, UBE2G2, ZDHHC20, RPL4, PCDH9, EFNA5, FOXG1, PTPRT, RPS27A, POU6F2, TMEM132C, SLC39A10, UNC80, ST6GALNAC5, HPCAL4, SPECC1, SLC38A1, DOCK10, CIRBP, BASP1, BCAS1, CD63, CPLX1, CNKSR2, HSP90AB1, NCBP3, NECTIN1, PRKCQ, RPS8, HSPA8, SYNPR, DPP10, TMTC1, HDHD3, TENM2, CELF4, MRTFB, ADD1, ADORA1, H2AZ1, BCAN, RPS3, ANK2, FRMD5, NNAT, GRIK2, BRINP1, TTLL7, NIPAL2, AP2M1, KIF5A, TTYH1, RPS28, MDH2, ATP5MK, UCHL1, NDUFA3, TMEM108, FOXO3, FZD3, PRPF19, GLRB, GLS, REEP5, USP39, PPP1R16B, ARMC9, ARHGAP1, GAREM1, NKAIN2, PLCB1, KCNH8, PIK3R1, RYBP, SAMD4B, TRMT10A, RPL27, C21orf91, SLC4A10, MAP7, AMFR, SNX3, SPATA20, DCLK1, CUTA, PUS7L, KLHL32, CPSF6, CYRIB, PTPRJ, NELL2, ZDHHC9, SEM1, RPL10A, EFS, MAGI2, RPS13, PSEN1, CACNB2, GABRG2, GABRB2, PLPP4, SH3GL2, TMEM144, GAD1, SERPINE2, KLHL1, GPATCH2, SRGAP3, SCG3, FN3K, RPS6, CELF2, PLPPR4, GHR, SPOCK2, EIF1, FRMD4B, OLIG2, MARCKS, LY6E, AGBL4, SCN3B, PEX5L, FBXO2, GUK1, PKM, CSRNP3, COLGALT2, NDUFA12, CRYM, ABTB2, LDOC1, SLC25A3, BEX2, SMOC1, JAKMIP1, SON, RPS12, PAXIP1, DOCK5, SLC2A13, RPS14, AFMID, TMA7, RPL13, TAGLN3, ATP5F1A, CCSER1, MTMR7, HSPH1, PRR18, RPS9, VEZT, STMN3, RPL23A, NRDC, PHACTR4, INSYN2A, CTTNBP2, MPPED2, CDH19, XPO5, RIMS2, GUCY1B1, GRIA1, CHKA, FAXDC2, DLG2, GABRG3, GHITM, BCAP29, CALY, NLK, ELOVL1, B4GALT6, PTMS, ABHD17A, GPR158, MAPT, MYT1L, KLHL42, AMPH, ZHX2, PLS3, LIPE, FAM107B, HPRT1, HIP1, DPY19L2, SCN8A, NXPH4, PRTFDC1, DGKZ, LY6H, HIF3A, PTGR1, NGEF, SLC17A7, GET1, HS6ST3, NRG3, SATB2, SRCIN1, KIAA0319, C10orf90, DNAH17, AGPAT4, CST3, TMEM125, MAP3K5, ARLN, MAP2, NOVA1, FBLN2, NRXN1, TENT2, PRDX3, LGI1, CPB2, ENO4, CLVS2, PTPRD, DBI, BCL11A, RBFOX3, OOEP, NTRK2, RIMBP2, SYT4, MAP4K4, PTGES2, IL3RA, CYRIA, B4GAT1, VTI1B, ATP5F1B, FAM3A, CHL1, TENM3, C1orf216, CHSY3, ZNF213, SLC12A2, PNMA3, RAP1A, IGF1, FRRS1L, SNX10, CADM2, DPP6, NCAM2, RPL29, RAB11A, MAP1A, HEPN1, TMEM130, TMOD3, SNX1, BSN, SPCS3, ANKRD36B, ATP2B1, MECOM, HOPX, MPRIP, BRINP2, DNAH11, DSE, SLC12A5, GABRA5, APLP2, FOXN2, PACSIN1, TPPP, UQCRC2, KLF9, SEPTIN4, SPARCL1, TMEM59L, MOB3B, BEX4, CDIP1, SRSF5, PCMT1, CDC42EP1, AZIN2, RPL41, PCBP4, SCN3A, GSTM3, CACNG3, FBXL7, PAK3, BAIAP2L1, SPART, ATP10B, FAR1, BAZ2A, MAMDC2, CRH, KISS1R, TMEFF2, LRFN5, CREB5, CDO1, MOG, ZDBF2, NDUFB1, GPC6, OXR1, ST8SIA3, LIN7A, MFAP3L, ST18, NECAP1, SNAP91, CALM2, SYT16, HSPA4L, HBS1L, ATP8A1, RPS4X, C1QBP, SOX10, RPS25, MPPED1, DDI2, BAALC, ARHGEF9, CDK5R2, POLR2L, PDE4DIP, SULT1A1, TUBA1B, ZBTB18, TOMM7, SLC24A2, NINJ2, PALM2AKAP2, PKP4, CAMK2B, BACE1, RPL34, NETO1, TSPAN13, GNG2, PKD2, EFHD2, ATP2B2, APLP1, SEC11C, FUT8, SARAF, SLC25A5, PHLDA3, CNTN1, CNTNAP2, TMEM14A, ADGRB3, SPTAN1, CEP192, SCN1A, ADCYAP1R1, CNDP1, NEK3, UNC5C, HDDC2, TAFA1, VGF, TXNIP, TRHDE, SAT1, RAB3C, RTF1, NDRG1, NCEH1, RORA, SSTR2, CAP2, SH3D19, DLGAP1, GJB1, DDHD1, NEUROD6, RPS7, LGI3, PRR5L, RPL36AL, ABR, RPL21, ZMYM2, SEMA3B, POC1B, ZBTB20, PCNP, RAN, TMEM132B, SLC48A1, PGRMC1, DPYD, ZNF280D, SNCA, QKI, ZFHX3, EIF5A, MTPN, RAD18, CDC42BPA, KCTD16, PFKM, BMERB1, SPDYE3, ZNF536, RAB40B, PLCL1, CDH13, STXBP1, LPAR1, CHD7, NKAIN4, SSX2IP, GCLC, CAMK1, SHOC1, PAFAH1B2, ATP5MC1, PNMA2, SLC22A17, SURF1, NCAM1, EPHA4, GRIN1, CCDC66, MYRF, ASTN1, TALDO1, CERCAM, TJP1, E2F3, TCP1, ROBO1, PRKCA, PLAAT3, TAC1, STXBP6, PDE8A, UNC13A, RAB27B, FA2H, RHEB, DPP8, WSB1, SCOC, RTN1, SYCP3, CLASP2, MTSS1, ZCCHC17, CD55, GRID1, NICOL1, CHST11, NRXN3, IGSF10, CISD1, ST8SIA1, TRAPPC6A, COX7C, GABRB1, RPS20, CCNC, SNTB1, HK1, KCNC2, KCND2, TCEAL3, THRB, TBC1D2, OLIG1, DNAJC6, DAAM2, RPL7, PTPRN2, EVI5L, TMEM178B, TXNRD1, RPL32, PLXDC2, KALRN, NECAB1, KCNQ3, COPS8, POLR2F, CPEB1, CNTN4, DSTN, RPS19, ATG4C, TLE4, TMEM165, C5orf24, MTCH2, PCP4, PTN, CLSTN3, WHRN, PRKD3, ATCAY, RPLP1, B2M, TMEM235, WBP2, ADIPOR2, CIBAR1, FBXW7, KCNJ3, CADPS, PHC2, IL1RAPL1, ARHGAP29, COL4A5, TMEM184B, CNTN3, KAT2B, RPL14, HAPLN2, APOD, GAB1, NCOR2, SCN2A, MLF2, GABBR1, NIPAL3, KIAA1549L, RAC1, HDAC11, PGM2L1, PLCG2, SCRG1, CADM3, NPAS3, KHDRBS3, FGFR1, GABRB3, NTM, RASL10A, RBFOX1, NDUFV1, PRMT8, GRIA2, CYSTM1, CYCS, RCN1, GPR37, TUBB, KCNIP4, SORBS1, PIP4K2A, SYN2, FGF14, PTPRS, SCG2, LDHA, LONRF2, LMO3, PCDH11Y
